Paper: PMC12354000
Gene lists read by software from the paper's tables and supplementary files (Rummagene). Names were converted to human gene symbols, whatever the organism studied; row order is not kept.

Column: v1.xml-Table_1-OTU
Genes (9): OTUB1, OTUB2, OTUD1, OTUD3, OTUD4, OTUD5, OTUD6A, OTUD6B, TNFAIP3

Column: v1.xml-Table_2-OTUs; v1.xml-Table_3-OTUs
Genes (12): OTUB1, OTUB2, OTUD1, OTUD3, OTUD4, OTUD5, OTUD6A, OTUD6B, OTUD7A, OTUD7B, TNFAIP3, YOD1
